Paper: PMC12222854 (part 4 of 8)
Source: Rummagene, which extracts columns of genes from supplementary tables. Genes are given as human symbols even where the study used another organism, and not in the table's order.

Column: 41598_2025_7579_MOESM5_ESM.xlsx-Kidney-DDX11L1
Genes (1501): A1BG ABCA1 ABCC12 ABCD2 ABCF1 ABHD10 ABT1 ACAD10 ACKR3 ACOT7 ACOT8 ACR ACSF2 ACTBL2 ACTL10 ACTL7B ACTL9 ADAMTS6 ADAMTS9 ADCK1 ADCY3 ADGRE2 ADGRG4 ADIG ADO ADPRHL1 ADRA1A AGAP2 AGAP6 AGAP9 AGER AGT AGXT AIPL1 AJUBA AKAP13 AKT2 ALG10B ALG3 ALG8 ALKBH3 ALLC ALOX15B ALPG ALX1 AMT ANAPC10 ANAPC15 ANGPTL8 ANKRD40CL ANKRD42 ANKRD49 ANPEP ANTXR1 ANXA9 AOC1 AOC3 AOX1 APBB1IP APEX2 APOA1 APOB APOBEC3A APOBEC3B APOC1 APOC3 APOL2 APOL4 APOL6 AQP1 AQP6 AQP7 ARAP1 ARCN1 AREL1 ARFIP1 ARFIP2 ARHGAP24 ARHGAP27 ARHGAP31 ARHGEF10L ARMC12 ARMC3 ARMC9 ARMCX3 ARMCX5-GPRASP2 ARMCX6 ARPP21 ARX ASB2 ASB3 ASCL5 ASGR2 ASIC2 ASZ1 ATG2A ATOH1 ATP2A1 ATP2B4 ATP6V1B1 AURKC AVPR2 B3GALT5 B4GALNT2 BANP BARHL1 BCKDHA BECN1 BEND7 BEST1 BEX5 BHMT BIRC3 BLOC1S4 BLZF1 BMERB1 BPI BPIFB1 BRD4 BRF2 BRINP2 BRWD3 BSND BST2 BSX BTBD8 C10orf105 C10orf95 C11orf58 C11orf86 C11orf87 C12orf57 C13orf46 C16orf46 C18orf63 C19orf84 C1QA C1QL3 C1QTNF4 C1QTNF6 C1R C1RL C1orf116 C1orf146 C20orf141 C21orf58 C4A C4B C5orf34 C5orf58 C6orf141 CA3 CA9 CACNA1S CACNA2D4 CACNG2 CACNG8 CALCB CALD1 CALML4 CALML5 CAMKK2 CAMKMT CAPN12 CAPS2 CARD14 CARHSP1 CARTPT CASKIN2 CASP8 CATIP CAV1 CBS CBX5 CCDC120 CCDC126 CCDC174 CCDC175 CCDC184 CCDC188 CCDC194 CCDC197 CCDC200 CCDC30 CCDC33 CCDC69 CCDC89 CCER1 CCK CCKBR CCL28 CCN5 CCNB1 CCNB3 CCNT1 CCR7 CCRL2 CCT3 CCT8 CD33 CD34 CD5 CD68 CD70 CD74 CD79B CD81 CDADC1 CDC123 CDC42EP5 CDH16 CDHR2 CDKN1A CEACAM4 CEL CELF6 CENPE CENPVL3 CEP295NL CEP70 CETN1 CFAP157 CFAP206 CFAP298-TCP10L CFAP300 CFAP36 CFAP43 CFAP57 CFAP69 CFAP95 CFB CFTR CGB3 CGB8 CHAC2 CHCHD1 CHCHD5 CHEK1 CHM CHRNB1 CHST8 CIITA CILP CIMIP2B CKMT2 CLCNKA CLEC14A CLEC20A CLVS1 CLXN CMSS1 CMTM5 CMYA5 CNDP1 CNN1 CNPY1 CNRIP1 CNTN2 CNTNAP5 CNTRL COG4 COG7 COIL COL11A1 COL1A2 COL21A1 COL22A1 COL25A1 COL26A1 COL4A5 COL4A6 COLGALT2 COPS4 COX6B1 COXFA4 COXFA4L2 CPNE6 CREB3L3 CROCC CSDC2 CSF1 CSF2 CSF3 CSF3R CST5 CST9 CSTF3 CT45A1 CT45A3 CT45A8 CT45A9 CT55 CTAGE15 CTAGE6 CTAGE8 CTAGE9 CTH CTRC CUL5 CWC25 CWC27 CWF19L1 CXCR3 CXXC4 CYB561 CYP11A1 CYP11B1 CYP27C1 CYP2D6 CYP2D7 CYP4F11 CYP7B1 CYTL1 DAD1 DAO DARS2 DBX1 DCAF13 DCAF8 DCAKD DCHS1 DCLK1 DCLRE1C DCP1A DCST2 DDI1 DDO DEPDC1B DEPP1 DGLUCY DHPS DHRS7B DHX15 DHX16 DHX38 DIAPH2 DIRAS2 DMRT2 DMRTA1 DNAAF6 DNAH9 DNAJA4 DNAJB8 DNAJC14 DNASE2 DNHD1 DNTTIP2 DOK4 DPAGT1 DPM1 DPPA5 DPY30 DRGX DSCAM DSCAML1 DTX4 DUSP12 DYNC2H1 DYNLT5 EBNA1BP2 ECHDC1 EDN1 EDN3 EEF1AKMT2 EEF1AKMT4 EFCAB12 EFHC2 EFHD1 EFNB1 EGFR EID1 EID2 EIF2B1 EIF2S3B EIF4EBP3 ELF3 EMC3 EN1 ENDOG ENO4 ENTHD1 ENTREP1 ENY2 EPC1 EPHA1 EPHA10 EPHA3 ERBB2 ERICH4 ERLEC1 ERLN ETAA1 ETNPPL ETV2 EXO1 EXOSC5 EXTL1 EYA3 EZHIP F13A1 F2 FAM111B FAM133A FAM13A FAM174B FAM237A FAM25A FAM32A FAM9A FAM9B FBLIM1 FCER1G FCF1 FCN2 FFAR4 FGD2 FGF17 FGFR2 FGFR4 FHL2 FKBP6 FLI1 FLT3LG FMO4 FOLR3 FOXB1 FOXC2 FOXL1 FOXN1 FOXO4 FREM2 FSAF1 FSTL5 FUCA2 FYB2 FYCO1 FYTTD1 GAB4 GABBR1 GABRA5 GADL1 GAGE12H GAL3ST1 GAL3ST4 GALK2 GALR3 GANC GAS2L2 GAS2L3 GASK1A GATA4 GATB GDF15 GDF2 GDPD2 GEMIN2 GEMIN7 GET1 GFM2 GFRA4 GGT6 GGTLC2 GGTLC3 GIMAP8 GIPR GJB1 GJC3 GLI1 GLIPR1L2 GLIS2 GLO1 GLRA3 GLYATL1 GMCL2 GMPR2 GNA15 GNG14 GNG8 GNRH2 GOLGA6A GOLGA6B GOLGA6D GOLPH3L GORAB GOT1 GP6 GPATCH11 GPN2 GPR158 GPR17 GPR35 GPR37L1 GPR42 GPR50 GPR62 GPR68 GPRIN2 GRAPL GRB7 GRHL3 GRID2 GRK7 GSG1L2 GSPT2 GSTT4 GTF2H2 GTF2H2C GTF2H3 GTF2H4 GTF2IRD2 GTF2IRD2B GUCA2B H2AC18 H2AC21 H2BC18 H2BC21 H3C14 H4C11 H4C14 H4C15 H4C9 HAND2 HAP1 HAPLN4 HAX1 HBZ HCK HDGFL1 HEATR1 HEATR5B HECA HENMT1 HIF1AN HIF3A HIPK4 HIVEP3 HLA-DOA HLF HM13 HMCN1 HMGN5 HNF1A HNF1B HORMAD2 HOXA3 HOXA7 HOXB1 HOXB13 HOXB7 HOXC5 HOXD12 HOXD9 HPD HPGD HRH1 HSD17B1 HSD17B2 HSFX1 HSFX2 HSPA4 HSPB7 HSPH1 HTR1E HTR3A HTR5A HUS1B HYAL1 HYDIN ICAM2 ICAM4 IDH3B IFI35 IFITM2 IFNAR1 IFNL3 IFRD1 IFT52 IGFN1 IGSF1 IGSF21 IKBKG IL1RAP IL1RN IL23A IL34 IL4I1 IMMP1L IMPA1 ING4 INHBE INO80B INSC INTS2 INTS8 IRF9 ISG15 ISLR ISY1-RAB43 ITGAX ITIH3 ITPRIP IZUMO1 IZUMO2 JPH2 KBTBD12 KCNA1 KCNE5 KCNJ4 KCNJ8 KCNMA1 KCNN2 KEL KHDC1 KIAA0825 KIF18A KIFBP KIFC3 KISS1 KLHDC7A KLHL35 KLK3 KLK7 KLKB1 KNL1 KNSTRN KPNA7 KRABD4 KRABD5 KRT14 KRT15 KRT3 KRT31 KRT33A KRT33B KRT34 KRT9 KRTAP10-11 KRTAP10-7 KRTAP2-1 KRTAP4-16 KRTAP5-10 KRTAP5-3 KRTAP5-4 KRTAP9-8 KYAT1 L1CAM L3MBTL3 LAG3 LAIR1 LAMB3 LANCL2 LAPTM5 LARS1 LCN2 LDAH LEFTY1 LEFTY2 LENEP LGALS2 LGALS7 LGALS7B LGALS9 LGALS9C LGR5 LIAS LIF LILRA2 LILRB3 LIMS2 LIMS3 LIN28A LIN37 LINGO1 LMTK2 LOC100533997 LOC122455340 LOC728743 LOXHD1 LRGUK LRIF1 LRPPRC LRRC15 LRRC25 LRRC27 LRRC49 LRRC4B LRRIQ1 LRRN4 LRRTM1 LRTM2 LSM6 LTA LTBP1 LTBP4 LTF LTK LVRN LY6G6D LZTFL1 MAGEA2 MAGEA9 MAGEA9B MAGEH1 MAGOHB MAMDC2 MANEAL MAP2K5 MAP9 MARK4 MARS1 MATK MCCC2 MCCD1 MCM8 MCMDC2 MCTS1 MDH1 MDN1 MED21 MED25 MED28 MED30 MEFV MEIKIN MEIOSIN MEST METTL14 METTL15 METTL17 MGAT5B MICB MICU3 MID1IP1 MLF1 MLH1 MLKL MOB3B MORC1 MORN2 MOS MOSPD3 MOV10 MOV10L1 MPG MRE11 MRGPRG MRGPRX3 MRPL1 MRPL50 MRPL58 MRPS10 MRPS15 MRPS18B MRPS21 MRPS25 MRS2 MSANTD1 MSH4 MSTO1 MT1E MTERF1 MTIF2 MTLN MTMR8 MTRF1 MTTP MUC3A MUC4 MUC5AC MUCL3 MVB12A MX1 MX2 MXI1 MXRA7 MYBPHL MYCN MYEOV MYH6 MYH7 MYL3 MYO15A MYO1G NAALAD2 NAP1L3 NAP1L5 NARS1 NAT8 NAXD NBPF11 NCAM1 NCF1 NCR2 NDST1 NDUFA1 NDUFAF1 NDUFC2 NDUFS5 NEDD4L NEDD8-MDP1 NEDD9 NFIX NIBAN3 NINJ2 NIPAL2 NKAPD1 NKX2-2 NLGN3 NLRP10 NLRP3 NMBR NME7 NMRK2 NMT1 NOL11 NOL12 NOL6 NOL7 NONO NOP53 NOP58 NOS3 NOTCH4 NOX4 NPAS4 NPFFR2 NPHS1 NPIPA2 NPIPA3 NPM3 NR0B2 NR2C2AP NR2F1 NRL NSA2 NSRP1 NTNG1 NTRK2 NTRK3 NUDC NUDT15 NUDT5 NUF2 NUP107 NUP58 NUP62CL NUP88 NUPR1 OAS2 OAS3 OLFM3 OLFML3 OMP OPN1LW OR3A2 ORC5 OS9 OSGEP OSR1 OTOP3 OXER1 OXSM P2RX1 P3R3URF PACRGL PADI6 PAFAH2 PAH PARP12 PAX8 PBDC1 PBXIP1 PCDH11Y PCDH18 PCDH8 PCDHGA11 PCDHGC5 PCK1 PCOLCE PCP4L1 PCSK2 PCSK9 PCYT1B PDE4DIP PDE6B PDGFRA PDPN PDZK1IP1 PDZRN4 PEBP4 PEX3 PFDN5 PFDN6 PGAM2 PGLYRP2 PHGR1 PHYHD1 PIGB PIGBOS1 PIGT PIH1D2 PIK3R4 PIN4 PIR PITPNM2 PKD1L2 PKD2L1 PLA2G2E PLA2G3 PLCD4 PLEKHA4 PLEKHA6 PLEKHG4 PLEKHM3 PLGRKT PLPP7 PLPPR1 PLRG1 PLVAP PMIS2 PMVK PNLDC1 PNLIPRP2 PNMA8A POLR2J2 POLR3B POM121 POM121L12 POM121L2 PON1 PON3 POTEH POTEJ POTEM POU5F1B PPP1R10 PPP1R15B PPP1R1C PPP1R42 PPP1R8 PPP3R2 PRAC1 PRAC2 PRCC PRDM1 PRDM11 PRDM9 PRIM1 PRIM2 PRKAR1A PRM2 PRND PROC PRODH2 PROX1 PRP4K PRPSAP2 PRR20A PRR20B PRR20C PRR20D PRR20E PRR23E PRSS33 PRSS38 PRSS55 PRSS56 PRTN3 PSD4 PSENEN PSG1 PSG5 PSG7 PSKH2 PSMB11 PSMD3 PSMD5 PSORS1C2 PTCH1 PTCHD3 PTGFR PTGIR PTH2R PTN PYGM QARS1 QRFP QRSL1 R3HDML RAB18 RAB19 RAB38 RAB3GAP1 RAB41 RAB6C RABIF RABL2A RABL3 RAPGEF6 RARA RARS1 RASGRP4 RBBP5 RBBP9 RBFOX2 RBM25 RBM3 RBM34 RBM39 RBM41 RBM46 RBM6 RBMY1B RBMY1D RBMY1E RBMY1F RBMY1J RC3H2 RCVRN RDM1 REC114 REC8 REPIN1 RERG RETN RFC3 RFX4 RFX5 RGS5 RGS7BP RIGI RIOK2 RLBP1 RLIG1 RLN3 RNASEH2C RNF111 RNF113A RNF169 RNF183 RNF39 RNF40 RNF43 RNF5 RNF7 ROBO2 ROBO4 RORC RP1L1 RPA2 RPAIN RPF1 RPL11 RPL21 RPL24 RPL34 RPL37 RPL37A RPL5 RPL9 RPS12 RPS15A RPS18 RPS6 RPS6KB2 RPS6KC1 RPS9 RPSA2 RRP12 RSL1D1 RSPH9 RTL1 RTL4 RTN2 RTN4 RTN4IP1 RTRAF RTTN RUNX1T1 RUVBL1 RXFP4 S100A14 S100A3 S100A9 S100B S1PR3 SACK1A SAE1 SARS2 SATL1 SAXO1 SBSN SCARA5 SCARB1 SCARF1 SCART1 SCFD2 SCGB1D2 SCIMP SCIN SCN4A SCN7A SCT SDAD1 SDHAF3 SEC14L1 SELENBP1 SERPINA1 SERPINA2 SERPINA5 SERPINB5 SERPINF1 SETD4 SETDB1 SF3B3 SFPQ SFT2D3 SFTPA2 SFTPD SGCA SGIP1 SH2B2 SH3BGR SH3BGRL SH3TC2 SHF SHISAL1 SHOC1 SHOX2 SHPRH SHROOM4 SIGLEC12 SIGLEC15 SIGLEC5 SIGLEC8 SIGLEC9 SIRT2 SIX6 SKOR2 SLC11A1 SLC15A3 SLC16A11 SLC17A8 SLC18B1 SLC1A5 SLC20A2 SLC22A11 SLC22A7 SLC25A32 SLC25A44 SLC25A45 SLC26A1 SLC26A2 SLC26A4 SLC27A5 SLC28A1 SLC2A5 SLC2A9 SLC33A1 SLC35A2 SLC38A4 SLC38A5 SLC38A9 SLC39A12 SLC39A2 SLC4A1 SLC50A1 SLC52A3 SLC5A10 SLC5A9 SLC6A16 SLC6A7 SLC7A9 SLC8A2 SLFN11 SMPDL3B SNAP23 SNAP25 SNCG SNRPD1 SNRPF SOFU1 SOX15 SOX4 SP100 SP7 SP8 SPAAR SPACA5 SPANXB1 SPANXD SPANXN1 SPANXN3 SPATA12 SPATA13 SPATA18 SPATA6L SPATC1 SPATC1L SPCS2 SPDYC SPEF1 SPEGNB SPG11 SPHKAP SPINK4 SPMIP8 SPOCK3 SPP1 SPRYD4 SRA1 SRPRB SSPN SSR2 ST6GALNAC5 STAM STAP2 STEAP1 STEAP1B STEAP4 STK11IP STMND1 STRA6 STT3A STX1B STYK1 SULT1A2 SULT1B1 SULT1C2 SYAP1 SYCE1 SYCN SYT17 TACR2 TAF1 TAF12 TAF1C TAF2 TAF7 TARS2 TBC1D19 TBC1D2 TBC1D28 TBC1D3B TBC1D3F TBC1D3G TBC1D3H TBCK TBL1X TCEAL8 TCEAL9 TCF23 TCL1B TCN2 TCP11X1 TCP11X2 TDRD1 TDRD15 TEKT1 TEKTIP1 TENT2 TERB1 TEX19 TEX29 TEX44 TEX55 TFAP2E TFCP2 TFF1 TFF2 TFF3 TGM1 THOC3 THSD7A TIAL1 TIGD4 TIMELESS TIMM10B TIMM22 TIMM23 TK2 TKTL2 TLCD3B TLDC2 TLR9 TMBIM6 TMC2 TMEM106A TMEM114 TMEM119 TMEM126A TMEM14A TMEM161B TMEM213 TMEM233 TMEM239 TMEM247 TMEM248 TMEM26 TMEM33 TMEM39A TMEM40 TMEM42 TMEM70 TMEM89 TMEM92 TMF1 TMOD3 TMPRSS12 TMPRSS13 TMPRSS3 TMPRSS4 TMSB15A TMSB15B TMT1B TNC TNFRSF10D TNFRSF13B TNFRSF1A TNFSF10 TNRC18 TNRC6A TNS1 TNXB TOGARAM2 TOLLIP TOMM40L TOR1A TP53TG3 TPD52L1 TPH1 TPH2 TPX2 TRAIP TREM2 TRIB3 TRIM15 TRIM16 TRIM17 TRIM2 TRIM27 TRIM29 TRIM36 TRIM58 TRIM61 TRIP11 TRMT10A TRMT2B TRMT6 TRPA1 TRPC5 TRPM7 TRPV1 TSLIG2 TSPAN12 TSPAN19 TSPOAP1 TSPYL5 TSSK1B TTLL2 TUBA4B TUBGCP3 TUFT1 TVP23A TXLNB TXNL4B TYROBP TYSND1 U2AF1L4 UBASH3A UBE4A UBLCP1 UBN2 UBR1 UBR2 UBXN4 UGT3A2 UGT8 UPK1A UPK2 UPK3BL2 UQCC3 USE1 USP18 UTP14A VAMP8 VAV1 VCF2 VDAC1 VGLL4 VHL VILL VIPR2 VMP1 VPREB1 VPS45 VPS50 VPS52 VSIG10L2 VSNL1 VSX1 VSX2 VTA1 VWA5B1 WDPCP WDR13 WDR19 WDR46 WDR74 WFDC1 WNT2B WWOX XAGE3 XIAP XKRX XPOT XRRA1 XTBD1 YEATS4 YPEL4 ZBTB33 ZBTB8B ZC3H6 ZC3H7B ZC3HAV1 ZCCHC12 ZCCHC8 ZDBF2 ZDHHC1 ZDHHC19 ZFHX2 ZFP57 ZFYVE16 ZFYVE26 ZGLP1 ZIC1 ZIC4 ZIM2 ZKSCAN4 ZMYM3 ZMYND8 ZNF132 ZNF134 ZNF136 ZNF138 ZNF14 ZNF17 ZNF182 ZNF184 ZNF189 ZNF207 ZNF230 ZNF233 ZNF266 ZNF268 ZNF280C ZNF283 ZNF302 ZNF311 ZNF331 ZNF343 ZNF417 ZNF43 ZNF439 ZNF486 ZNF530 ZNF540 ZNF573 ZNF578 ZNF582 ZNF613 ZNF630 ZNF671 ZNF677 ZNF681 ZNF69 ZNF711 ZNF723 ZNF724 ZNF726 ZNF729 ZNF730 ZNF737 ZNF738 ZNF763 ZNF777 ZNF793 ZNF804A ZNF81 ZNF836 ZNF875 ZNF880 ZNF92 ZNF99 ZNG1B ZNG1E ZP1 ZSCAN16 ZSCAN22 ZSWIM3 ZWINT

Column: 41598_2025_7579_MOESM5_ESM.xlsx-Breast-DDX11L1
Genes (1660): A1BG AASDH ABCA1 ABCC12 ABCF1 ABCG8 ABHD10 ABLIM1 ABT1 ACAD10 ACAP1 ACKR3 ACKR5 ACOT7 ACOT8 ACSF2 ACTL9 ADAMTS13 ADAMTS9 ADCK1 ADCY3 ADGRE2 ADGRG4 ADGRG5 ADO ADPRH ADPRHL1 ADRA1A AGAP2 AGAP6 AGAP9 AGBL1 AGT AGXT AHCY AIM2 AIPL1 AJUBA AKR1B15 AKT2 ALDH3A1 ALDH4A1 ALG3 ALG8 ALKBH2 ALKBH3 ALLC ALOX15B ALPG ALX4 AMT ANAPC15 ANGPTL8 ANK2 ANKRD40CL ANKRD42 ANPEP ANTXR1 ANXA6 ANXA9 AOC1 AOC2 AOC3 AOX1 AP3B1 APBB1IP APEX2 APOA1 APOB APOBEC3A APOBEC3B APOC1 APOC3 APOL4 APOL6 AQP1 AQP2 AQP6 AQP7 ARAP1 ARCN1 AREL1 ARFIP1 ARFIP2 ARGLU1 ARHGAP24 ARHGAP27 ARHGAP9 ARHGEF10L ARHGEF38 ARL11 ARL5C ARMC12 ARMCX2 ARMCX3 ARMCX5-GPRASP2 ARPP21 ARSJ ART3 ARX ASB12 ASB3 ASCL5 ASGR2 ASIC2 ASTN1 ASZ1 ATG2A ATOH1 ATP2A1 ATP2B4 ATP5F1B ATP5MG ATP6V1B1 AURKC AVPR2 AXDND1 AZGP1 B2M B3GALT5 BANP BARHL1 BCL6 BECN1 BEND4 BEST1 BHLHE22 BIRC3 BLZF1 BMERB1 BOD1L2 BPI BPIFB1 BPIFB2 BPIFB3 BRAP BRINP2 BSND BSX BTBD8 C10orf105 C10orf88 C10orf95 C11orf58 C11orf86 C11orf87 C12orf57 C13orf46 C16orf46 C17orf75 C18orf63 C19orf81 C19orf84 C1QA C1QL2 C1QL3 C1QTNF4 C1QTNF9 C1R C1RL C1S C1orf146 C1orf210 C1orf87 C20orf141 C21orf58 C3 C4B C5AR2 C5orf34 C5orf58 C6orf141 C6orf15 C9orf152 CA9 CACNA1S CACNA2D4 CACNG2 CACNG8 CALCB CALD1 CALHM1 CALML4 CALML5 CAMKK2 CAMKMT CAPN2 CAPS2 CARHSP1 CARTPT CASKIN2 CASP8 CASQ1 CATIP CAV1 CAV3 CBS CBX5 CCDC120 CCDC126 CCDC167 CCDC174 CCDC184 CCDC188 CCDC194 CCDC197 CCDC200 CCDC30 CCDC33 CCDC60 CCDC81 CCER1 CCK CCKBR CCL21 CCN5 CCNB1 CCNB3 CCNT1 CCR7 CCRL2 CCT8 CD300LB CD33 CD34 CD5 CD6 CD68 CD70 CD74 CD79A CD79B CD81 CDA CDC123 CDC42EP5 CDH16 CDH18 CDH6 CDHR2 CDKAL1 CDO1 CDX2 CEACAM1 CEACAM4 CEL CELF3 CENPE CENPVL3 CEP15 CEP70 CETN1 CFAP157 CFAP206 CFAP298-TCP10L CFAP300 CFAP43 CFAP57 CFAP69 CFP CFTR CGB3 CGB8 CH25H CHAC2 CHEK1 CHIC1 CHM CHRNB1 CHRNE CHST8 CIITA CILK1 CIMIP2B CKMT2 CLCNKA CLEC14A CLEC19A CLEC9A CLP1 CMTM5 CMYA5 CNDP1 CNN1 CNPY1 CNTN2 CNTNAP5 CNTRL COG4 COG7 COIL COL13A1 COL1A2 COL21A1 COL22A1 COL25A1 COL26A1 COLGALT2 COPS4 COPS8 COX14 COX17 COX6B1 COX7A2 COXFA4L2 CPED1 CPNE6 CRADD CREB3L3 CRHR2 CRYBB1 CSAG1 CSDC2 CSE1L CSF1 CSF2RB CSF3 CSF3R CSH2 CST1 CST2 CST4 CST9 CSTF3 CT45A1 CT45A3 CT45A5 CT45A9 CT55 CTAGE15 CTAGE4 CTAGE6 CTAGE8 CTAGE9 CTH CTSW CUL5 CWC25 CWF19L1 CX3CR1 CXCL6 CXCR3 CXXC4 CYB561 CYP11A1 CYP11B1 CYP21A2 CYP27C1 CYP2D6 CYP2D7 CYP4F11 CYTL1 DACH1 DAD1 DAO DARS2 DBX1 DCAF13 DCAF8 DCAKD DCC DCDC1 DCLRE1C DCST1 DCST2 DDC DDI1 DEPDC1B DEPP1 DGKZ DGLUCY DHFR2 DHPS DHRS7B DHX15 DHX38 DIAPH2 DLC1 DMD DMRT2 DMRT3 DNAAF6 DNAH17 DNAH9 DNAI2 DNAJA4 DNAJB8 DNAJC14 DNAJC2 DNAJC24 DNAJC5G DNASE2 DNHD1 DOK4 DPAGT1 DPM3 DPPA5 DPY30 DRC11 DRC12 DRC7 DRGX DSCAM DSE DTNA DTX3 DTX4 DUSP11 DUSP12 DUSP29 DYNC2H1 DYNLT5 DYRK4 EBNA1BP2 ECHDC1 EDN1 EDN3 EEF1AKMT4 EFHB EFHD1 EFNB1 EHD3 EID1 EID2 EIF2B1 EIF4EBP3 ELAC2 ELF3 ELF5 ELOVL6 EMC3 EN1 ENDOG ENTREP1 ENY2 EPC1 EPHA1 EPHA10 EPHA3 EPM2AIP1 ERBB2 ERCC6L ERGIC2 ERICH4 ERLEC1 ERLN ESCO1 ETAA1 ETNPPL ETV2 EVX1 EXO1 EXTL1 EYA3 EZHIP F13A1 F2 FAM111B FAM13A FAM25A FAM32A FAM9A FAM9B FAT2 FBXO22 FCER1G FCF1 FCGBP FCGRT FCMR FDXR FERMT3 FFAR3 FGD2 FGD3 FGF10 FGFR4 FHL1 FIBIN FITM2 FKBP6 FLT3LG FMO4 FMO5 FOLR3 FOXD4L3 FOXL1 FOXN1 FOXS1 FREM2 FSAF1 FUCA2 FUT2 FYB2 FYTTD1 GAB4 GABBR1 GABRA2 GABRA5 GABRP GAGE12C GAGE12D GAGE12F GAGE12H GAGE12I GAGE13 GAL3ST1 GAL3ST4 GALR3 GANC GAS2L2 GAS2L3 GATA1 GATA4 GATB GBP2 GCNT2 GCNT7 GDF15 GDF2 GDPD2 GEMIN2 GEMIN7 GET1 GFRA4 GGTLC1 GGTLC2 GHRHR GIMAP8 GIN1 GIPR GJC3 GJD3 GLA GLI1 GLIPR1L2 GLIS2 GLMP GLOD5 GLRA1 GLRA3 GLUD2 GMCL2 GMPR2 GNA15 GNAT1 GNG11 GNG14 GNG8 GOLPH3L GORAB GOT1 GP5 GPATCH11 GPATCH2L GPATCH4 GPC6 GPHA2 GPR158 GPR17 GPR35 GPR37L1 GPR42 GPR50 GPR61 GPR62 GPRIN2 GRAPL GRB7 GRIA4 GRID2 GRIP2 GRM4 GRP GSDMA GSPT2 GSTA4 GSTT4 GTF2E1 GTF2H2C GTF2H3 GTF2IRD2 GTF3C2 GUCA2B H1-8 H2AC19 H2AC20 H2AC21 H2BC18 H2BC21 H2BC5 H3C14 H3C15 H4C11 H4C12 H4C14 H4C15 HAP1 HAPLN2 HAPLN4 HARS2 HAS1 HAX1 HBZ HCK HEATR1 HEATR5B HEATR6 HECA HELT HENMT1 HERC6 HFE HIF1AN HIF3A HINT3 HIPK4 HLA-DMA HLA-DOA HLF HM13 HMCN1 HNF1A HNF1B HOXA3 HOXA6 HOXA7 HOXB1 HOXB13 HOXB3 HOXB7 HOXC5 HOXD12 HOXD9 HPD HPGD HRCT1 HRH1 HS6ST2 HSFX1 HSFX2 HSPA4 HSPB7 HSPH1 HTR1E HTR5A HUS1B HYAL1 HYCC1 HYDIN ICAM4 IFI27 IFI35 IFITM2 IFNL3 IFRD1 IFT52 IGFBP5 IGFN1 IGSF1 IGSF21 IGSF22 IGSF23 IGSF6 IKBKG IL17B IL18 IL1RAP IL24 IL34 IL4I1 IMMT IMPA1 INHBE INO80B INTS8 IRAG1 IRF9 ISG15 ISLR ISX ISY1-RAB43 ITFG2 ITGAX ITGBL1 IZUMO2 JAM2 JPH2 KCNE5 KCNF1 KCNG4 KCNIP1 KCNIP3 KCNJ4 KCNMA1 KCNMB1 KCNN2 KHDC1 KIAA1143 KIAA1671 KIF15 KIF18A KIFC3 KISS1 KLF17 KLF8 KLHDC7A KLHL33 KLHL35 KLK14 KLK3 KLK5 KLK7 KLKB1 KNCN KNSTRN KRABD4 KRABD5 KRT14 KRT15 KRT31 KRT33A KRT34 KRT5 KRT78 KRT9 KRTAP10-11 KRTAP10-7 KRTAP2-1 KRTAP4-1 KRTAP4-4 KRTAP4-5 KRTAP5-10 KRTAP5-3 KRTAP5-4 KYAT1 LAG3 LAIR1 LAMB3 LANCL2 LAPTM5 LARS1 LCE1A LCE3B LCN2 LDAH LDHC LDLRAD4 LEFTY1 LEFTY2 LEMD3 LEO1 LGALS7 LGALS7B LGALS9B LGR5 LIAS LIF LILRB3 LIMS2 LIN28A LIN37 LINGO1 LIPJ LMTK2 LOC100533997 LOC122455340 LOC122455342 LOXHD1 LPIN1 LRIF1 LRR1 LRRC15 LRRC25 LRRC3B LRRC4B LRRIQ1 LRRN4 LRTM2 LSAMP LSG1 LSM6 LSMEM2 LTA LTBP1 LTF LTK LVRN LY6G5B LY6G6C LYRM1 LZTFL1 LZTS2 MAGEA1 MAGEA12 MAGEA2 MAGEA2B MAGEA9 MAGEA9B MAGT1 MANEAL MAP2K5 MAP9 MARK3 MARS1 MATK MB MBNL2 MBP MCCC2 MCCD1 MCM8 MCMDC2 MDH1 MDN1 MDP1 MED17 MED24 MED25 MED30 MEIKIN MEIOSIN MEPE METTL15 METTL17 MGAT5B MGP MICA MICB MICU3 MID1IP1 MID2 MLH1 MLKL MLXIPL MNAT1 MOB3B MOS MOV10 MOV10L1 MPG MPIG6B MPZL3 MRFAP1 MRFAP1L1 MRGPRG MRGPRX3 MRPL16 MRPL50 MRPL58 MRPS10 MRPS12 MRPS15 MRPS21 MRPS25 MRRF MRS2 MSANTD1 MSH4 MSTO1 MT1B MT1E MTERF1 MTFMT MTIF2 MTLN MTMR11 MTMR8 MTR MTREX MTTP MUC12 MUC3A MUC4 MUC5AC MUCL3 MVB12A MVP MX1 MX2 MXI1 MXRA7 MYBPHL MYCN MYEOV MYH6 MYH7 MYL3 MYL7 MYLK2 MYO15A MYO1G MYOZ1 NAALAD2 NACA NAGK NAT10 NBL1 NBPF11 NCF1 NCR2 NDUFA1 NDUFAF1 NDUFC2 NECAP1 NEDD8-MDP1 NEMF NES NEU4 NEUROD1 NEUROD2 NEUROD4 NEXMIF NFIX NFKBIZ NIBAN3 NINJ2 NIPAL2 NKAPD1 NKX2-2 NKX6-3 NMBR NME7 NME9 NMT1 NOCT NODAL NOL12 NOL6 NOL7 NOP10 NOP58 NOS3 NOTCH4 NOX4 NPAS4 NPFFR2 NPHS1 NPLOC4 NPM3 NR0B2 NR2C2AP NR2F1 NRL NSRP1 NSUN3 NTF3 NTNG1 NTRK2 NTRK3 NUDC NUDT12 NUDT15 NUDT17 NUDT5 NUF2 NUP58 NUP62CL NUP88 NUPR1 NUTM1 OAS3 OLFML3 OMP OPN1LW OR14A2 OR51D1 OR6B3 ORC5 OS9 OSGEP OSR1 OTOP3 OVCH1 OXER1 OXSM P2RX1 P3R3URF PACRGL PADI1 PADI3 PADI6 PAH PAN2 PANX3 PARP12 PAX7 PAX9 PBDC1 PCDH1 PCDH11Y PCDHGC3 PCOLCE PCP4L1 PCSK1 PCSK2 PDE4B PDE4D PDE4DIP PDE6B PDGFRA PDGFRB PDPN PDZK1IP1 PDZRN4 PEBP4 PEX3 PFDN1 PFDN5 PGGT1B PGLYRP3 PGLYRP4 PHYHD1 PI16 PIF1 PIGT PIGV PIH1D2 PIK3R4 PIN4 PIR PITPNM2 PKD1L2 PKD2L1 PLA2G2E PLA2G3 PLEKHA6 PLEKHB1 PLEKHG1 PLEKHG4 PLEKHM3 PLGRKT PLK4 PLPP7 PLVAP PMVK PNLDC1 PNLIPRP2 PNOC POLR1F POLR2J2 POLR3B POLR3C POM121L12 PON3 POTEF POTEH POTEJ POTEM POU2F3 POU5F1B PPIP5K2 PPP1R15B PPP1R8 PRAC1 PRAC2 PRDM1 PRDM11 PRDM6 PRDM9 PRIM1 PRIM2 PROC PROZ PRP4K PRPF38B PRR15L PRR20A PRR20B PRR20C PRR20D PRR20E PRR20G PRR23C PRR23E PRR7 PRSS33 PRSS55 PRSS8 PRTN3 PSD4 PSENEN PSG1 PSG4 PSG5 PSG7 PSG9 PSKH2 PSMB11 PSMD3 PSMD5 PSMD6 PSORS1C1 PTCH1 PTGFR PTGS1 PTH2R PTRH2 PTX3 PUM3 PYGM QARS1 QRFP QRSL1 R3HDML RAB17 RAB29 RAB38 RAB3GAP1 RAB40AL RAB41 RAB6C RAB6D RABL2A RABL3 RAI2 RAPGEF6 RAPGEFL1 RARA RASGRP4 RBBP5 RBBP9 RBFOX2 RBM18 RBM19 RBM25 RBM28 RBM3 RBM34 RBM39 RBM41 RBM6 RBMS2 RBMY1B RBMY1D RBMY1E RBMY1F RBMY1J RCC1 RCVRN RDM1 REC8 RECQL5 REPIN1 RETN RFC3 RFX4 RFX5 RGS5 RHBDL2 RHCG RHOJ RIGI RIMBP2 RIMBP3 RIMBP3C RINT1 RIOK2 RIPK3 RLBP1 RLIG1 RLN3 RNASEH2C RNF111 RNF112 RNF113A RNF115 RNF169 RNF183 RNF185 RNF39 RNF40 RNF43 RNF5 RNF7 ROBO4 RORC RPA2 RPAIN RPH3AL RPL21 RPL23 RPL24 RPL37 RPL9 RPS12 RPS15A RPS6 RPS6KC1 RPS7 RSL1D1 RSPH10B2 RSPH4A RSPH9 RTBDN RTL1 RTL4 RTN2 RTN4IP1 RTRAF RTTN RUNX1T1 RUVBL1 RXFP4 S100A3 S100B S1PR3 SACK1A SAMD13 SARS2 SATL1 SAXO1 SBSN SCARA5 SCARF1 SCART1 SCFD2 SCGB1D2 SCIN SCN4A SCNM1 SCT SDHAF3 SEBOX SEC14L1 SELENBP1 SEMA4A SEMA5B SEMA6D SEPTIN1 SERPINA1 SERPINA12 SERPINA2 SERPINA5 SET SETD4 SETDB1 SF3B3 SFPQ SFT2D3 SGCA SGIP1 SGMS2 SH2B2 SH2D7 SH3BGR SH3TC2 SHF SHISAL1 SHOC1 SHOX SHOX2 SHPRH SHROOM4 SIGLEC15 SIGLEC5 SIGLEC8 SIGLEC9 SIKE1 SIRT2 SIX6 SKOR2 SLA SLC10A1 SLC13A2 SLC16A11 SLC17A8 SLC18B1 SLC1A3 SLC1A5 SLC22A11 SLC22A8 SLC25A31 SLC25A32 SLC25A44 SLC25A45 SLC25A48 SLC25A52 SLC26A2 SLC27A5 SLC28A1 SLC2A5 SLC33A1 SLC35A2 SLC35G4 SLC38A5 SLC38A9 SLC39A12 SLC39A2 SLC41A3 SLC4A1 SLC52A3 SLC5A5 SLC6A14 SLC6A16 SLC6A7 SLC8A2 SLFN11 SLFN12 SLITRK3 SMN1 SMPDL3B SNAP25 SNCG SNRPF SNURF SOCS2 SOFU1 SOX14 SOX15 SOX4 SP110 SP7 SP8 SPACA5 SPAG17 SPATA12 SPATA13 SPATA18 SPATA6L SPATA9 SPATC1 SPATC1L SPDYC SPEF1 SPEGNB SPG11 SPMAP1 SPMIP8 SPN SPOCK2 SPOCK3 SPON1 SPRYD4 SRA1 SRPRB SRRM5 SSPN SSR2 ST18 ST8SIA4 STAM STAP2 STARD10 STAT5A STEAP4 STH STIL STK11IP STMND1 STRA6 STT3A STYK1 SULT1A2 SULT1A3 SULT1A4 SULT1B1 SUPT16H SYAP1 SYCE1 SYCN SYT1 SYT17 TACC2 TACR2 TAF1 TAF11L6 TAF12 TAF1C TAF2 TAF7 TARS2 TBC1D19 TBC1D28 TBC1D3B TBC1D3F TBC1D3G TBC1D3H TBC1D3I TBCK TBL1X TBX5 TCAF1 TCF23 TCL1B TCP11X2 TDRD1 TDRD15 TEKT1 TEKTIP1 TENT2 TEX12 TEX13D TEX19 TEX26 TEX29 TEX44 TEX48 TFAP2E TFCP2 TFF1 TFF2 TFF3 TFR2 TGM1 THAP10 THOC3 THSD7A THUMPD3 TIAL1 TIGD4 TIMELESS TIMM10B TKTL1 TKTL2 TLCD3B TLR9 TMC2 TMEM102 TMEM106A TMEM114 TMEM119 TMEM126A TMEM14A TMEM161B TMEM233 TMEM238L TMEM239 TMEM247 TMEM248 TMEM254 TMEM33 TMEM39A TMEM40 TMEM42 TMEM70 TMEM92 TMF1 TMOD3 TMPRSS12 TMPRSS13 TMPRSS5 TMSB15A TMSB15B TMT1B TNFRSF13B TNRC18 TNRC6A TNS1 TNXB TOGARAM2 TOLLIP TOMM40L TOR1A TP53AIP1 TP53TG3 TP53TG3B TP53TG3C TP53TG3D TPD52L1 TPH1 TRA2A TRAIP TRAM1L1 TREH TREM2 TREML4 TRIB3 TRIM27 TRIM29 TRIM36 TRIM6-TRIM34 TRIM61 TRMT10A TRMT6 TRPC3 TRPC5 TRPM1 TRPV1 TSEN2 TSLIG2 TSNAX TSPAN12 TSPAN19 TSPYL5 TSSK1B TTC33 TTLL2 TUBA3C TUBA4B TUBGCP3 TUFT1 TULP1 TVP23A TXNL4B TYROBP TYSND1 U2AF1L4 UBA1 UBASH3A UBE4A UBLCP1 UBN2 UBOX5 UBR2 UBXN4 UFM1 UNC5CL UPK1A UPK3BL1 UPK3BL2 USE1 USP18 USP51 UTP25 VAV1 VCAN VCF2 VDAC1 VEPH1 VGLL4 VIL1 VILL VMO1 VMP1 VPREB1 VPS45 VPS50 VSIG10L VSIG10L2 VSNL1 VSX1 VSX2 VTA1 VWA5B1 WDPCP WDR13 WDR19 WDR5 WFDC1 WFDC10A WHR1 WNT2B WNT5A WT1 WWOX XAGE1A XAGE2 XAGE3 XIAP XKR6 XKRX XPNPEP2 XPOT XTBD1 ZBED3 ZBTB11 ZBTB33 ZBTB40 ZBTB8B ZC3H6 ZC3H7B ZC3HAV1 ZC3HC1 ZCCHC12 ZCCHC8 ZDHHC1 ZDHHC15 ZDHHC19 ZFP57 ZFYVE16 ZFYVE26 ZGLP1 ZIC1 ZKSCAN8 ZMYM3 ZMYND8 ZNF132 ZNF134 ZNF136 ZNF138 ZNF14 ZNF155 ZNF17 ZNF182 ZNF184 ZNF189 ZNF19 ZNF221 ZNF223 ZNF230 ZNF233 ZNF234 ZNF253 ZNF266 ZNF268 ZNF280C ZNF283 ZNF300 ZNF302 ZNF304 ZNF311 ZNF317 ZNF331 ZNF343 ZNF345 ZNF385A ZNF417 ZNF419 ZNF43 ZNF45 ZNF480 ZNF501 ZNF518A ZNF530 ZNF543 ZNF550 ZNF558 ZNF573 ZNF578 ZNF582 ZNF587 ZNF587B ZNF599 ZNF613 ZNF620 ZNF630 ZNF665 ZNF671 ZNF677 ZNF681 ZNF684 ZNF723 ZNF724 ZNF729 ZNF730 ZNF737 ZNF750 ZNF763 ZNF777 ZNF790 ZNF793 ZNF804A ZNF836 ZNF875 ZNF880 ZNF92 ZNF98 ZNF99 ZNG1B ZNG1E ZNG1F ZP1 ZRANB2 ZSCAN12 ZSCAN16 ZSCAN22 ZSCAN23 ZSWIM3 ZWINT
